Paper: PMC11667861
Source: Rummagene, which extracts columns of genes from supplementary tables. Genes are given as human symbols even where the study used another organism, and not in the table's order.

Column: 12864_2024_Article_11159.nxml-Table_4-Gene_symbol
Genes (17): ARHGEF25, CDK4, DDIT3, LHFPL6, LRP1, MED28, MED4, MEDAG, MSTN, NACA, PRIM1, RCBTB1, RCBTB2, SPRYD7, STAT2, STAT6, TSPAN31

Column: 12864_2024_11159_MOESM1_ESM.pdf-10-Gene_symbol
Genes (9): ANKAR, ASNSD1, HIBCH, MSTN, ORMDL1, OSGEPL1, PMS1, SLC40A1, WDR75

Column: 12864_2024_11159_MOESM1_ESM.pdf-16-Predicted_gene
Genes (13): C13orf42, COG6, DLEU7, FAM124A, FREM2, INTS6, LHFPL6, NHLRC3, PROSER1, RNASEH2B, SERPINE3, STOML3, UFM1

Column: 12864_2024_11159_MOESM1_ESM.pdf-24-Unnamed_1
Genes (11): ACKR5, APOF, COXFA4L2, DDIT3, GLS2, MIP, NXPH4, RDH16, SPRYD4, STAT2, ZBTB39

Column: 12864_2024_11159_MOESM1_ESM.pdf-25-Unnamed_1
Genes (12): ATP5F1B, BAZ2A, HSD17B6, IBSP, NACA, PPM1K, PRIM1, PTGES3, RBMS2, SDR9C7, SPP1, TIMELESS

Column: 12864_2024_11159_MOESM1_ESM.pdf-26-Unnamed_1
Genes (15): ABCG2, DCAF16, FAM13A, FAM184B, HERC3, HERC5, HERC6, LAP3, LCORL, MED28, MEPE, NAP1L5, NCAPG, PKD2, PYURF

Column: 12864_2024_11159_MOESM1_ESM.pdf-27-Unnamed_1
Genes (28): AGAP2, ARHGAP9, ARHGEF25, ATP23, AVIL, B4GALNT1, CDK4, CYP27B1, DCTN2, DTX3, EEF1AKMT3, GLI1, INHBE, LRP1, MARCHF9, MARS1, MBD6, METTL1, MYO1A, NAB2, NEMP1, OS9, PIP4K2C, R3HDM2, STAC3, STAT6, TSFM, TSPAN31

Column: 12864_2024_11159_MOESM1_ESM.pdf-30-Unnamed_1
Genes (13): ABCG2, FAM13A, HERC3, HERC5, HERC6, IBSP, MARCHF1, MEPE, NAP1L5, PKD2, PPM1K, PYURF, SPP1

Column: 12864_2024_11159_MOESM1_ESM.pdf-31-Unnamed_1
Genes (6): DCAF16, FAM184B, LAP3, LCORL, MED28, NCAPG
